Paper: PMC4610178
Gene lists read by software from the paper's tables and supplementary files (Rummagene). Names were converted to human gene symbols, whatever the organism studied; row order is not kept.

Column: v1.xml-Table_1-Genes_identified_as_signficantly_mutated
Genes (33): ERBB4 IRS4 ZFP36L1 C3orf70 PIK3CA TP53 ERCC2 FAM47C TGFBR1 BRWD1 CDKN1A EP300 CDKN2A ERBB3 FGFR3 TYRO3 RHOB HRAS NFE2L2 RB1 RXRA ARID1A ELF3 RHOA ERBB2 KRAS TSC1 KDM6A STAG2 TXNIP MBD1 KLF5 CHIT1
